Gene lists read by software from the paper's tables and supplementary files (Rummagene). Names were converted to human gene symbols, whatever the organism studied; row order is not kept.

Genes (1133): AAK1, AARSD1, AASS, ABCA13, ABCA4, ABCA7, ABCB8, ABCC12, ACAA2, ACAD9, ACADL, ACE, ACKR1, ACOX1, ACSL5, ACSS1, ACSS2, ACTG1, ACTN4, ADAD1, ADAM11, ADAM18, ADAM32, ADAMTS14, ADAMTS20, ADAMTS6, ADAMTSL5, ADAR, ADCK5, ADCY8, ADD1, ADGRA2, ADGRA3, ADGRD2, ADH1C, ADIPOR2, AEBP2, AFAP1, AFF1, AGO2, AGRN, AHSG, AJM1, AKAP12, AKAP9, AKT3, ALK, ALLC, ALPK3, ALS2CL, AMOTL1, AMOTL2, AMPH, ANAPC10, ANKHD1, ANKMY1, ANKRD17, ANKRD30B, ANKRD44, ANO4, ANO6, AP5Z1, APBB3, APMAP, APPL2, ARFGAP1, ARGLU1, ARHGAP1, ARHGAP31, ARHGAP32, ARHGEF28, ARID1A, ARID4B, ARL13B, ARMC10, ARMC8, ARMH3, ARPC1A, ARVCF, ASB16, ASCC3, ASH1L, ASPM, ASPRV1, ASTE1, ASXL3, ATAD1, ATAD2, ATP10D, ATP13A2, ATP2B2, ATP6V1H, ATP7A, ATR, ATRNL1, B4GALNT4, B9D2, BANK1, BAX, BAZ2B, BCL3, BCL6, BCL7B, BCORL1, BFSP2, BIRC6, BLTP2, BMP1, BMPER, BOP1, BPTF, BRAF, BRAT1, BRD3, BRD9, BRDT, BRWD1, BSCL2, BTBD18, BTN2A1, BUD23, C10orf90, C16orf96, C19orf85, C1D, C1R, C5, C8orf82, CACNA1E, CACNA1G, CACNA1H, CACNA1I, CADPS, CALHM1, CANT1, CAPRIN2, CARMIL1, CARNS1, CASKIN1, CASP10, CASZ1, CATSPERD, CC2D2A, CCDC112, CCDC169-SOHLH2, CCDC171, CCDC194, CCDC196, CCDC39, CCDC47, CCDC7, CCDC88A, CCDC9B, CCNK, CCNL1, CCT7, CD101, CD22, CDC14C, CDC25A, CDC25B, CDC40, CDC73, CDH19, CDH2, CDHR5, CDK19, CDK5R2, CDRT15L2, CDSN, CEACAM19, CEACAM5, CECR2, CELSR2, CEP170B, CEP295, CEP350, CEP70, CEP85, CERT1, CFAP36, CFAP52, CFAP91, CHD8, CHMP2A, CHPF, CHRNB2, CHST14, CHSY3, CHUK, CIC, CIDEB, CILP, CIMIP7, CIT, CKB, CLEC4C, CLSPN, CLSTN1, CLTC, CNIH3, CNTN1, CNTNAP2, CNTNAP3, COL14A1, COL22A1, COL28A1, COL4A2, COL4A6, COL5A3, COL6A2, COL6A3, COL9A3, COX4I2, CP, CPAP, CPNE6, CRB1, CREB3, CRIP3, CRKL, CROCC, CROT, CRYM, CSMD1, CSMD3, CTCF, CTRC, CUL1, CUL2, CXXC5, CYP11B1, CYP2A6, CYP2D6, CYP2S1, CYP4F11, DACT1, DACT3, DBR1, DBT, DCN, DCP1B, DDAH1, DDI2, DDX43, DDX47, DDX50, DENND4A, DENND4C, DGKI, DHX32, DHX38, DHX9, DIAPH1, DIDO1, DIPK1B, DLG4, DLGAP2, DMD, DMGDH, DNA2, DNAAF3, DNAH1, DNAH10, DNAH11, DNAH3, DNAH8, DNAJA3, DNAJC17, DNAJC2, DOC2A, DOCK1, DOCK6, DOCK8, DPY19L4, DPYD, DPYS, DRC10, DRC5, DRD5, DSTYK, DTX4, DUSP16, E2F3, ECI2, EDN3, EFCAB7, EFNA3, EGFR, EIF2AK1, EIF2B4, EIF2B5, EIF2S2, EIF3I, ELF3, ELMO2, ELOA, ELP6, EME1, EMILIN3, ENOSF1, ENPP3, ENTREP2, EP300, EPB41, EPB41L3, EPOR, EPPK1, EREG, ERF, ERO1B, ERV3-1, ESCO1, ETV4, EVPL, EWSR1, EXOC2, EXOC6B, EXT1, EXTL3, EYS, EZH2, FAAP100, FAM124A, FAM135A, FAM135B, FAM149B1, FAM193A, FAM229A, FAM234A, FAM234B, FAM90A10, FANCB, FAR2, FASLG, FAT4, FBN2, FBN3, FBXO40, FBXW8, FCGBP, FCGR3A, FGFR1, FIBCD1, FIG4, FJX1, FLII, FLNC, FLT1, FMN1, FMO2, FMOD, FNDC4, FNDC5, FOXD4, FOXG1, FOXN2, FOXN3, FREM1, FREM2, FRK, FRZB, FSIP2, FZD2, FZD7, GABRG1, GABRR3, GADD45B, GADL1, GAGE1, GALNT14, GAREM2, GARNL3, GDF3, GDPD5, GEMIN8, GFRA2, GGA3, GGT7, GIGYF1, GIMAP8, GIT1, GKN1, GLI3, GLP2R, GLUL, GNPTAB, GOLGB1, GPATCH8, GPC1, GPD2, GPR137B, GPR137C, GPR139, GPRC6A, GRID2, GRIN2B, GRIN2D, GRIP1, GRIPAP1, GRM6, GTF2F1, GTF2H4, GTF2IRD1, GUCY1A1, H2AC14, H3-3A, H4C6, HACE1, HCST, HDC, HEATR1, HECTD4, HECW2, HELZ, HERC1, HERC2, HHIP, HHIPL2, HHLA2, HIVEP2, HNRNPH3, HNRNPL, HNRNPU, HNRNPUL1, HOMER3, HPN, HRC, HRNR, HROB, HS3ST1, HSPB2, HSPH1, HTD2, HTRA1, HYAL4, ICE1, IDH2, IFNL2, IFNL3, IFT122, IGFALS, IGFN1, IKBIP, IKZF1, ING3, INPP5J, INTS1, INVS, IQCF6, IQCM, IQCN, IQGAP3, IRS2, ISLR2, ITGA2, ITGA8, ITGAV, ITGB4, ITIH1, ITK, ITPR3, IZUMO3, JAKMIP1, JMJD1C, JMJD7-PLA2G4B, JPH2, JUP, KALRN, KAT6A, KBTBD11, KBTBD12, KBTBD6, KBTBD7, KCNA5, KCNG4, KCNH1, KCNH2, KCNH6, KCNJ1, KCNJ10, KCNK17, KCNMA1, KCNQ3, KCNT1, KDM2A, KDM3A, KDM3B, KDM4A, KDM4F, KIAA0513, KIAA1143, KIDINS220, KIF14, KIF18A, KIF20B, KIF27, KIF4A, KIF5B, KIF7, KIT, KLC2, KLF4, KLHL21, KLHL27, KMT2C, KRAS, KREMEN1, KRT222, KRT27, KRT3, KRT4, KRT83, KRTAP10-7, KYAT1, L1TD1, LAMA3, LAMA5, LAMB2, LDHAL6A, LETM2, LGMN, LINGO3, LIPH, LLGL1, LLGL2, LMBR1L, LMO2, LRATD1, LRFN4, LRP1, LRP3, LRRC23, LRRIQ1, LSG1, LTBP2, LTV1, LUC7L, LY9, LYL1, LYRM9, MACF1, MAD1L1, MAGOH, MAN1B1, MAP10, MAP4K3, MAP4K4, MARCHF7, MAS1, MASTL, MATCAP1, MBTPS1, MCF2L, MDN1, MED11, MEF2C, METTL21A, MFN1, MFNG, MGAM, MGLL, MIA3, MIER1, MIS18BP1, MLXIP, MMP16, MRGPRG, MRGPRX1, MRPL20, MS4A6A, MSANTD2, MSC, MSH2, MTPAP, MUC16, MUC5B, MYCBP2, MYD88, MYH4, MYH7B, MYH9, MYL2, MYO15A, MYO15B, MYO1C, MYO1E, MYO3A, MYOF, MYOM1, N4BP2L1, NACA, NACAD, NAGLU, NAGS, NALCN, NBPF1, NCAPD2, NCAPG2, NCAPH, NCF2, NCKIPSD, NCOA1, NDUFB1, NDUFB5, NEB, NEFH, NEK8, NEMF, NEU4, NEURL4, NEUROD4, NGDN, NIBAN3, NIN, NLRC4, NLRP10, NLRP2, NOD1, NOL7, NOTCH3, NOTCH4, NPAS1, NRAS, NRGN, NRXN2, NSD1, NTRK1, NUB1, NUDT4, NUFIP1, NUP153, NUP155, NUP210L, NUTM2G, NVL, NYAP2, OBSCN, OBSL1, OGA, OGDH, ONECUT1, OPRM1, OR10A4, OR10H2, OR14C36, OR2M5, OR2T12, OR4E2, OR5M3, OR5T3, ORC1, OSBPL8, OTUD5, OVGP1, OXER1, P3H1, PACS1, PACSIN3, PAFAH2, PAN3, PAPPA, PARP10, PARP6, PAX1, PAX8, PAXBP1, PBX3, PCBP1, PCCB, PCDH11Y, PCDHA12, PCDHA7, PCDHB13, PCDHB14, PCDHB16, PCDHB7, PCDHB8, PCDHGA2, PCDHGA4, PCDHGB1, PCLO, PCNT, PCNX4, PCSK1N, PCSK7, PDCD10, PDE11A, PDE1C, PDE6C, PDLIM4, PDPR, PER2, PEX5, PGBD5, PGP, PGPEP1, PGS1, PHF8, PHKA1, PHLDA3, PHLDB2, PHLPP2, PHYHIPL, PIEZO2, PIK3R4, PIM1, PITPNB, PKD1, PKDREJ, PLEC, PLEKHF1, PLPPR3, PNMA6E, POC5, PODN, PODNL1, POLD1, POLG, POLR1A, POLR2C, POLR3C, POM121, POM121C, POM121L12, POMC, POTEF, POU5F1, PPARGC1A, PPFIA2, PPFIBP1, PPIAL4H, PPM1D, PPM1J, PPP1R2, PPP1R35, PPP2R3B, PPP2R5E, PPP4R3B, PPP6R3, PRAME, PRAMEF15, PRAMEF18, PRAMEF19, PRDM11, PREX1, PRG4, PRKDC, PROCA1, PRPF38A, PRR12, PRR14L, PRR15, PRRC2C, PRSS12, PRSS27, PRSS41, PRTG, PRXL2A, PSG4, PSG6, PSME4, PSMG1, PSMG4, PTAR1, PTBP1, PTCD2, PTGER2, PTPN11, PTPN12, PTPN6, PTPN7, PTPRC, PTPRD, PTPRG, PTPRJ, PTPRK, PVR, PXYLP1, PYURF, PZP, RAB11FIP3, RAB3GAP2, RAB3IP, RABEP2, RABGAP1, RAC1, RACK1, RAD23A, RAI2, RALGAPA2, RANBP10, RARG, RASA2, RASGEF1A, RASGRP3, RASIP1, RASSF9, RBBP8, RBM11, RBM15, RBM33, RBM39, RCC1, RCC1L, RELN, RERG, REV3L, RFTN2, RFX1, RGPD3, RGS6, RHBDL2, RIMBP3, RIMS1, RIN3, RINT1, RNF111, RNF121, RNF145, RNF213, RNF31, RNGTT, RP9, RPL13, RPRD2, RRAS2, RSF1, RTEL1, RTL1, RTN4IP1, RUFY4, RYR1, RYR2, SACK1C, SAMD15, SATB1, SAXO6, SBNO1, SCAF1, SCFD1, SCN2A, SCN9A, SCUBE3, SEC16A, SELENOH, SELENOO, SEMA3C, SEMA4B, SEMA4F, SENP6, SEPTIN2, SESTD1, SETD2, SETD3, SF3B1, SFSWAP, SFXN2, SGMS2, SGO2, SH2D2A, SH3BP2, SH3GL2, SHISA2, SHOC1, SHROOM2, SI, SIK3, SIN3A, SIX6, SLC12A3, SLC16A5, SLC1A3, SLC22A3, SLC24A1, SLC25A31, SLC26A11, SLC28A2, SLC2A9, SLC35F5, SLC38A12, SLC39A1, SLC41A2, SLC43A3, SLC44A2, SLC45A4, SLC47A2, SLC4A2, SLC4A3, SLC5A10, SLC5A9, SLC6A14, SLC6A2, SLC7A11, SLC7A14, SLC9A5, SLC9C2, SLF2, SLIT1, SLITRK6, SMARCA5, SMG1, SMOX, SNRPD1, SNTB1, SOCS2, SORCS1, SORCS2, SORD, SOX10, SPAG16, SPAM1, SPATA17, SPATA6, SPEG, SPEN, SPINK5, SPOCK2, SRD5A3, SREBF2, SRGAP1, SRGAP3, SRPK1, SRPK3, SRRM4, SRSF2, SSH2, SSTR4, STAR, STK4, STXBP3, STXBP6, SUGP1, SUMF2, SURF6, SUSD3, SVIL, SYNCRIP, SYNE1, SYNE2, SYNJ1, SYNM, SYNPO, SYT10, SYTL2, SZT2, TACC3, TAF11L12, TAF11L14, TAF1C, TANC1, TAOK1, TARS2, TASOR, TBC1D1, TBC1D14, TBC1D22A, TBC1D22B, TBC1D2B, TBCD, TCEA2, TCF15, TCF4, TDRD7, TEAD2, TEKT3, TEKT4, TEKTL1, TELO2, TERF2, TEX44, TFDP3, TFIP11, THADA, THAP9, THBS2, THEM6, THOC2, TIA1, TIAM2, TICAM1, TIPARP, TIPE3, TLCD3B, TLE6, TLL2, TLN2, TLR8, TM4SF18, TM9SF4, TMCO5A, TMEM131, TMEM132D, TMEM240, TMEM33, TMEM40, TMEM67, TMEM94, TMF1, TMPO, TMPRSS11E, TNC, TNFRSF1A, TNFRSF1B, TNP1, TNR, TNRC6C, TOGARAM2, TOMM6, TONSL, TOP2B, TPO, TPR, TPTE, TPTE2, TRABD2B, TRAM1L1, TRAPPC8, TRAPPC9, TRDN, TRIM2, TRIM22, TRIM26, TRIM28, TRIM31, TRIM42, TRIM71, TRIM72, TRIP12, TRIP4, TRMT1, TRPM4, TRPM7, TRPV6, TRRAP, TSC2, TSEN34, TSHZ2, TSHZ3, TSNAXIP1, TSPAN12, TSPYL5, TSR3, TTC28, TTI2, TTL, TTN, TUBA1A, TUBGCP5, TYR, UBA2, UBA7, UBAP2, UBAP2L, UBE2Z, UBE3B, UBR3, UGT1A10, ULK2, ULK4, UNC13C, UNC5D, UPK3B, UQCC3, USE1, USP25, USP32, USP34, USP36, UTF1, UTP14A, VAV2, VPS13C, VPS13D, VPS54, WDHD1, WDR24, WDR27, WDR31, WDR33, WDR45, WDR82, WNK3, WNT2, WNT4, WNT6, WWC3, WWTR1, XDH, XIRP2, XPC, XPO1, YTHDC1, ZBED8L, ZBP1, ZBTB20, ZBTB35, ZBTB7A, ZCCHC3, ZDBF2, ZDHHC11, ZFC3H1, ZGRF1, ZMYND8, ZNF106, ZNF175, ZNF232, ZNF233, ZNF285, ZNF292, ZNF416, ZNF446, ZNF485, ZNF492, ZNF512, ZNF594, ZNF598, ZNF638, ZNF655, ZNF749, ZNF750, ZNF775, ZNF778, ZNF816, ZNF865, ZNFX1, ZSCAN22, ZSCAN23, ZSCAN25, ZSCAN5B, ZSWIM1, ZXDC, ZYX
Column: 41467_2024_53193_MOESM5_ESM.xlsx-Supplementary_Data_2a-Unnamed_9

Genes (8): EP300, KIT, KLF4, KMT2C, KRAS, NRAS, RAC1, SPEN
Column: 41467_2024_53193_MOESM5_ESM.xlsx-Supplementary_Data_2b-Supplementary_Data_2b_Summary_of_mutational_drivers_identified_in_GEL_TGCT_cohort

Genes (17): ARID1B, BIRC6, CNOT3, EP300, FAT4, KIT, KLF4, KMT2C, KRAS, LRP1B, NOTCH1, NRAS, PIK3CA, PTMA, RAC1, SPEN, TET1
Column: 41467_2024_53193_MOESM5_ESM.xlsx-Supplementary_Data_2d-Unnamed_1

Genes (10): ARID1B, BIRC6, FAT4, KIT, KRAS, LRP1B, NOTCH1, NRAS, PIK3CA, PTMA
Column: 41467_2024_53193_MOESM5_ESM.xlsx-Supplementary_Data_2e-Supplementary_Data_2e_Summary_of_mutational_drivers_identified_in_TCGA_TGCT_cohort

Genes (9): BIRC6, CNOT3, KIT, KRAS, LRP1B, NRAS, PIK3CA, PTMA, TET1
Column: 41467_2024_53193_MOESM5_ESM.xlsx-Supplementary_Data_2f-Supplementary_Data_2f_Summary_of_mutational_drivers_identified_in_TCGA_TGCT_seminomas

Genes (7): CDK6, IKZF2, MCL1, PDGFRA, SMAD4, SMAD5, SOX2
Column: 41467_2024_53193_MOESM6_ESM.xlsx-Supplementary_Data_3b-Unnamed_21

Genes (8): CDK6, EGFR, KRAS, MDM2, MYC, NKX2-1, PDGFRA, SOX2
Column: 41467_2024_53193_MOESM8_ESM.xlsx-Supplementary_Data_5b-Unnamed_6

Paper: PMC11513037
